Paper: PMC2587263
Gene lists read by software from the paper's tables and supplementary files (Rummagene). Names were converted to human gene symbols, whatever the organism studied; row order is not kept.

Column: v1.xml-Table_1-Gene
Genes (6): CD24 SAFB NCOR1 SAFB2 NRIP1 NCOR2
